Source: Rummagene, which extracts columns of genes from supplementary tables. Genes are given as human symbols even where the study used another organism, and not in the table's order.

Genes (10): GRIN2B HTR2A ADRA2A EGFR CA1 HTR1B HTR2C HTR1A GSK3B SLC6A3
Column: sj-pdf-1-bbi-10.1177_11779322261489949.pdf-0-Hub

Genes (10): EGFR HTR1A ADRA1A HTR2C GRIN2B HTR1D HTR1B CA1 SLC6A3 HTR2A
Column: sj-pdf-1-bbi-10.1177_11779322261489949.pdf-1-Gene

Paper: PMC13775528
